Paper: PMC5419568
Source: Rummagene, which extracts columns of genes from supplementary tables. Genes are given as human symbols even where the study used another organism, and not in the table's order.

Column: pone.0176965.s001.xlsx-Table_1-Unnamed_0
Caption: and 800 nm were obtained using laser confocal microscopy, grayscale value as shown in **S1 Table**  Original experimental data.(XLSX)  Click here for additional data file
Genes (14): CCNA2, CCND1, CCNE1, CCNE2, CDK2, CDK4, CDK6, E2F1, E2F2, GAPDH, RB1, RBL1, SMAD2, SMAD3
